Paper: PMC7852187
Gene lists read by software from the paper's tables and supplementary files (Rummagene). Names were converted to human gene symbols, whatever the organism studied; row order is not kept.

Column: 12984_2021_815_MOESM3_ESM.xlsx-OTHER-Unnamed_3
Caption: of the 87 studies included in this review is available in the Additional file **3**  Additional file 3. Clinical evidence of wearable lower-limb exoskeletons
Genes (5): CLN3, CP, MTR, PRB1, SCD
